Paper: PMC5820357 (part 2 of 2)
Source: Rummagene, which extracts columns of genes from supplementary tables. Genes are given as human symbols even where the study used another organism, and not in the table's order.

Column: 41598_2018_21524_MOESM8_ESM.xlsx-Sheet1-Genes_with_negative_correlation_between_their_cluster_DNA_methylation_and_expression
Caption: of their promoter CpG clusters, which consisted of minimum of three CpGs (Supplementary Table **8**)  Supplementary Table 8
Genes (42): CTSZ ZNF132 ZNF793 TBC1D10C GTF2H4 RFTN1 MRPS21 H2AC13 DOK2 WBP2NL S1PR4 ZNF470 KMT5B FCHO1 CORO1A UQCRH PYCARD FCHSD1 CRACR2A ZNF502 PTPRCAP HOXA4 TAGLN2 RIN1 RBM11 VEGFA ZNF880 ZNF583 PRDM5 LRRC61 H2AC11 TSPYL5 FERMT3 ARHGEF2 SPN CSK MLF1 ARHGAP9 TAP1 IFFO1 RIBC2 LCK

Column: 41598_2018_21524_MOESM6_ESM.xlsx-Sheet1-Unnamed_6
Caption: in normal kidney tissue, suggesting that VHL loss contributes to the abnormal methylation of **6**  Supplementary Table 6
Genes (954): STK39 HCN1 OR2W1 TADA3 CORO7 EDARADD LCP1 HIPK2 KCNG1 PYROXD2 MAPK10 FHIP1A KRT73 PLXNA4 TOX2 FRMD6 ABCA8 CIMIP4 SFT2D3 RBPMS2 SPINT2 HECW2 SORL1 PALLD PSD3 ANTXR1 SLC6A7 GP9 IRF8 HRH2 EPB41L1 PGA4 TIAM1 CXCR5 KRT1 SHMT2 CDKL1 CRYGD ERC2 LDAH WNK2 ITIH1 PLAG1 OR7A5 MEF2D TMEM141 P4HA1 CASKIN2 GPR132 FASLG MARCO NPS SEPTIN9 KIAA1549L SLC36A2 DUSP14 H1-8 MPIG6B ADAMTS2 SGK1 PRRX2 FGF6 NKPD1 SELPLG NREP TNXB NPR3 PHC3 SETBP1 MAP4K4 FAM184B CHI3L2 TEX19 GRID1 SFTPA1 COA1 ELAVL1 HLA-DOB BACH2 DGKI SNPH LIMCH1 SH3GL3 TRAPPC12 AHSG RTEL1 PRM2 ELF1 NTM KCNAB1 JAK1 KCNA6 MATK OLAH FGF1 SEZ6 FRMD4A IL22RA2 FBXL16 MB SLC4A9 IKZF1 DHRS3 CPNE4 TIAM2 LSP1 IGF2BP3 NOS1 CDKAL1 CHRDL1 LRCH2 LMO2 GRIP1 MUC6 RAB11FIP4 SBF2 GPC6 DPP6 UMODL1 DAB1 MITF MLKL ATP10D HIVEP3 PPFIBP1 HDAC9 LAGE3 C1GALT1 VAMP2 NID2 AVPR1B IRF2 PRUNE1 CFAP65 COL23A1 CIB4 GALNT11 EPS8L1 PTPRJ WDPCP VSTM4 IGF2BP1 SNAP47 GALNT2 SFRP5 PPCDC GPR68 EPB41L5 TMEM273 FAM171A2 APOBR DLG2 LRRN1 KLF9 UNC93A CDH13 NPAS2 LMO1 MYO9B WIPF1 DNAAF9 EXT2 LRIG1 BCAS3 OR51B6 SPEN DCANP1 F3 TREML2 PTPRN2 CNGB3 CDHR2 SCGN SLC25A37 EGLN1 SERHL2 MMP16 SEL1L3 SDK1 PHGR1 IL38 MAMDC2 MBNL1 ENTREP2 OR10P1 GCSAML SLC34A2 TEX44 FFAR2 UBD NKG7 DIXDC1 MX2 XKR4 CACNG2 PMVK COBL RARA TPRX1 SEZ6L BFSP1 BDKRB1 STOX2 ZDHHC14 TSPOAP1 NRG2 CBS SRRM3 SOCS2 TRIML2 NRSN1 SMYD3 LY9 CERS6 SNX20 ZNF488 RAB8B ABCB11 BCAT1 CD82 NAA11 TRIM10 ALDOA MGAT4B CALD1 KATNAL2 ZFYVE9 CABCOCO1 NCF4 SFTPB ABI3 RIMS1 NSMCE2 NOSTRIN HTR2A SIK3 FKBP5 SLC4A4 SHROOM3 ITSN2 CTCFL SOD3 THSD7B OTOL1 CARD6 HPCAL1 DEFB136 CIROZ POSTN CCM2L KBTBD2 PRSS54 SLC38A3 CDH3 SLIT1 MOCS1 SPATS2L PROKR1 ATP4B FBXL18 NCOR2 SLC18A1 VGLL4 GPATCH8 CACNA2D3 RUNX3 RSRC1 SDCCAG8 SLIT3 CEACAM3 LAMP5 TMEM132B BMP10 FCRL4 RNF115 ABTB3 MMP26 RSPH3 CSGALNACT1 CDH18 QTMAN IGF1R KSR2 WIPF3 CNGA3 HEATR9 TXLNB SCMH1 SYNJ2 ROBO4 FLI1 ARHGEF4 INSYN1 PRF1 HHLA2 SLC17A1 HLA-DPA1 IFI27 BNIP5 GALNT15 ST6GAL2 DPYS ABLIM1 ADAMTS17 RGMA CPZ GJC3 DTHD1 TCAIM EFR3A PON2 PPDPFL ITGB5 TULP4 KALRN CMTM3 TNN CHRNA6 DNASE1L3 NR2E3 FGD6 RELN TPO MICU3 AUTS2 CADM2 SHISAL2B NFKBIE SAMD4A ATP6V0A1 RFTN2 PCARE LCP2 TDRD10 GPR161 TRPM4 KCNQ1 HCRTR1 NRXN2 PANX1 CSF2 PARM1 MLN BLK LRP12 SPATA31H1 IL1B PPP4R3C STK4 DOCK3 CASP8 TTLL10 CPED1 C1S BNC1 SLAMF6 LRRFIP2 PLB1 CCSER1 SYNPO SUSD5 LZTS1 CHIT1 TGFBI CD244 OR51T1 CACNG8 KAT6B RYR1 LGALS2 KCNK3 PKD1L2 MAP2K4 CAPN15 DYNC2H1 SPEM1 SMAD7 CCDC13 SEMA6A ESRRB RNF112 MACROD1 CHRNB4 KRTAP5-11 NTN1 CDNF SLC5A7 RCVRN BMAL2 ZBTB17 ATPAF2 C10orf90 ZEB2 FCGR3B TMOD1 SFRP1 TNFSF10 SCUBE1 SASH3 PTK6 E2F2 TFR2 SLC17A2 IL7 ADCY3 HACE1 TRPM2 FAM216B LST1 PHF21B SLC9A1 CEMIP NAA10 BMAL1 ANK1 EZH2 PDLIM1 PPM1H PRKCE DAAM2 TRAF1 TEX26 SLC2A14 CALCB ATP2B4 PLEKHB1 ACSF2 AHSP APOBEC3H ELP4 EHF COL6A3 CAPSL KRT3 KCNMA1 CSRP3 HILPDA VEGFA MAP3K1 SLC2A1 WFDC1 TNFAIP8 PSTPIP2 ACTR3C TREM2 ADCY5 DTNBP1 KCNN3 EMP1 MCC EIF4E3 AKT3 BICDL2 AGXT2 HSPB8 CCL26 DMKN GFI1 TRIO KHDC1 FAM13C SOBP NPSR1 MLYCD SYTL3 TC2N MUC13 CARD14 ADAM32 VPS52 RASSF4 FITM2 ITIH4 CATSPER1 GIMAP7 AGAP1 WDR86 NRIP3 HPS4 TP73 ANKRD6 NTRK3 SEC16B ATP10A CRIM1 SLC39A2 PHF12 CRYGN IL23A KCNK15 LEPROTL1 HEXD ARK2N KHDC1L ASAP2 TFPI C5orf24 CTNNA3 BIN2 FANK1 NHERF2 GPR55 OPCML HLA-DMB IL21R FGGY SGTA PUM3 PLCE1 VPS41 FREM2 ZAP70 TMEM91 ASIC2 UNC5D ROR2 TGM6 RBFOX3 SCHIP1 CALN1 TTC39A LRRC15 THADA SEC14L3 IL16 FBXW11 RPTOR GFRA2 HAS2 TRIM42 ZBTB4 TMEM8B RAB3B CACNA2D1 VN1R1 CD109 TCF19 GRAMD1B BEND6 SCN8A DUSP1 NAV2 LDB2 UBE2L3 CD37 COG3 FPR2 KCNJ9 SORBS3 TLL2 TRIM29 SLC22A4 HECW1 CRYBB1 BCL6 GALNT10 ALOX5 AGBL4 RD3 ABLIM3 B4GALNT3 SH2D3C PEAR1 RIPK2 MXRA7 SUPT16H CSMD1 FGFBP2 MS4A1 RAI1 ARHGAP25 ZNF608 SDK2 CDHR4 JPH4 CAMTA1 IRGC S100A12 CCRL2 TMEM151B ST7 COL1A1 CAVIN3 CORO2A RASA3 DPYSL2 ELFN1 AQP1 LRRC3 PPP1R18 GCOM1 CFP CD79A RFX8 TGM3 CFD JPH1 WDFY3 PROM1 TLNRD1 INSR CD207 SPEM2 TRAM1 FNDC3B CFAP46 C6orf89 PKNOX1 RAB30 TENM2 GNG7 FARS2 SORCS2 KCND3 PVALB SIRPB2 MET FNDC7 PCDH9 SH3PXD2A VWF SPN CD164 UST ARHGAP5 VSNL1 SDE2 DEF6 RGS12 CLCN1 SLCO3A1 CAPN5 CSF1R JAK3 PCDH17 KANK4 INAVA SACK1F SMIM12 ANO1 P4HA2 CLPS TNFSF13B AP1S3 CACNA1I PITHD1 SPX PRKAG2 DENND2D METAP1D SLN CCDC146 ACOX3 LGR4 CLEC16A PDE2A FSTL4 SERPINA9 MFAP2 ZFHX3 ATP8A2 FSD2 KISS1 SNTB1 ETV6 FBXL7 ALPI GPR4 TFF1 ATF7 PRSS55 MPP2 LYZL2 TECTA ITGB2 ICAM2 ADAMTSL2 MIDEAS CA8 PLEKHA7 CYP1A2 OBI1 EXTL1 DDAH1 LRRIQ4 MYH6 VAT1L TNNT2 MAML3 TBC1D1 ASB18 ADARB2 SNTG2 COL22A1 TESC GUCA2B KRT76 CLTC KRT16 EPHB1 PFDN1 RGCC IL33R SLC16A3 COL11A2 HIC1 ZC3H12D SORCS3 CRADD BORCS5 DAOA MGAT5B CALML6 CREB5 UNC5A IFFO2 LPP CDKN1A CLIP4 CPA4 KCNT1 EPPIN ALK MYO1E ADGRG7 SPRR3 RNF220 CCNY ADGRD1 PLAAT4 FBXO6 SLC14A2 PITPNC1 CCDC25 SEMA3E TRHDE LRP1B AGPAT4 NPPA C19orf38 BAAT MTA1 BCL11A CLEC2L PPP2R2C LHFPL2 FTO LINGO2 TNIP2 CBY2 TTLL8 NRCAM SERINC2 SAMSN1 GGT1 CLNK PSORS1C1 BCOR KLK11 VMP1 OXCT1 KCNJ6 RASSF5 SLC10A1 ZNF536 TSPAN18 GMDS TBX21 OR2B11 SLAMF8 PNMA8B SCN5A CADPS VCF1 ROR1 KSR1 CYP19A1 ST18 TCN1 ACTB ADIPOQ EXTL3 SESN1 POLR1A NEURL1 C3AR1 THEM5 HCN4 ONECUT2 CX3CR1 PALD1 TJP2 CD247 TMEM64 FILIP1 CDK6 MPL SPATA3 BMERB1 CHST11 RBM20 FOXN3 FBN3 LYG1 MAML2 GFPT2 FAM117A DST MEGF11 COL13A1 ADAP1 PLAAT5 ZPLD1 GSTA3 KIAA0513 PITPNM2 GLIS1 EPS8 ITPRID1 CD1C SRPX2 NIBAN3 KRT85 CLIC1 SGK3 TENM4 BAHCC1 SPACA3 GPR15LG PIK3R6 CACNA1B HSD17B8 FCRL5 XPO4 JAKMIP2 PADI6 TOM1L2 NLRP3 CFAP410 PTCD2 MCM9 TRIB3 PCBP3 SEMA3C SLC5A1 GYG2 SPMIP8 LRRTM4 TBL1XR1 ACSBG1 CD48 B3GLCT ZC3H4 GFRA3 SYT8 CABLES1 RANBP17 LANCL2 CBX6 SLC27A4 TMEM108 BLCAP GABRA5 MED13L HS3ST2 LRRIQ3 NR4A3 TRIM40 CUBN NFIA DGKB ICAM1 ZBTB20 WDR91 APBA2 RET MTRR ST3GAL6 PLD5 NMU GABRE GFRA4 GDF6 P2RY6 UNC5B PATE1 DMRT3 MAGI2 SRGAP3 ABCG1 AHRR NPHP4 ITGB3 VGLL3 DGKZ ADAMTS12 MMP17 TAFA3 LRRC4C SERPINB1 MRPS33 DRD2 CCDC127 RENBP NACA2 PAX7 GAS7 NOD2 C2CD2L TAGAP RUFY1 HSD17B2 ZNF662 AGBL1 VOPP1 SAXO5 DOCK10 MAOB FGFBP1 CPAP ARL6IP5 TAS2R1 PDZD4 SCAND3 CFAP92 LDLR APOL6 SLC22A1 TRIM31 TLN2 DUOXA1 LIMD1 NGF IL19 PADI4 EHBP1L1 STYXL1 ZNF438 CNTNAP2 MYT1L PDGFA CNDP2 C2orf66 ADGRG5 TRAF3IP3 CCDC70 S100A9 CYP11A1 ST6GALNAC3 CHSY1 ZNF296 OSBPL6 RGS6 ADGRL3
